Paper: PMC4480710
Source: Rummagene, which extracts columns of genes from supplementary tables. Genes are given as human symbols even where the study used another organism, and not in the table's order.

Column: oncotarget-06-7701-s001.pdf-1-UBE2F
Caption: was screened in a 72-hour cell proliferation assay. The effect of MDM2 inhibitor AMGMDS3 (**Figure S1**)
Genes (6): DOCK1 DUSP3 FABP5 LUM MMP10 PSMD1

Column: oncotarget-06-7701-s001.pdf-3-Gene_Symbol
Caption: was screened in a 72-hour cell proliferation assay. The effect of MDM2 inhibitor AMGMDS3 (**Figure S1**)
Genes (24): BRAF CDH1 CDKN2A CDKN2C CTNNB1 EGFR FBXW7 IDH1 KDM6A KRAS MSH2 NF1 NF2 NOTCH1 NRAS PIK3CA PTEN SETD2 SF3B1 SMARCA4 STK11 TP53 TSC1 VHL
